Paper: PMC8897452
Gene lists read by software from the paper's tables and supplementary files (Rummagene). Names were converted to human gene symbols, whatever the organism studied; row order is not kept.

Column: 41392_2022_Article_922.nxml--Competitor_mRNA
Caption: In this section, we discuss some lncRNA and their role in CRLM (Tables 2, **3**)  LncRNA/miRNA/mRNA ceRNA network in CRLMVimentin, ZEBl, ZEB2TGFαYAP1ZEB2PAK2SOX9, FARSAMACC1GALNT1EZH2HSP27Wnt/p-cateninSLAIN2ST6GAL1c-METZEB2, SNAI2EDEM1
Genes (9): ST6GAL1, GALNT1, EDEM1, PAK2, ZEB2, SLAIN2, MACC1, EZH2, YAP1
